Paper: PMC9330219 (part 6 of 7)
Source: Rummagene, which extracts columns of genes from supplementary tables. Genes are given as human symbols even where the study used another organism, and not in the table's order.

Column: DataSheet2.xlsx-Table_S7-Unnamed_6
Caption: Click here for additional data file
Genes (2208): P2RY6, PAPPA, UBTD1, MARCKS, ACER2, DCBLD2, RSL24D1, TMEM101, NAA15, RCC2, UTP18, MLF2, ATG12, SMU1, TRAF7, DESI1, PPRC1, PACSIN3, NF2, ANK1, HMMR, TBC1D8, RHBDD2, CYFIP1, CPSF6, SLC43A2, MDM2, VMA21, CDC5L, RITA1, SLC44A1, DNM1, GPN1, ENDOG, C1QBP, MADD, ATXN7L3, GALNT9, GPRC5B, ACTG1, RCL1, BARD1, LYPLA1, HELZ2, ARFRP1, HNRNPU, CARD8, PGAP6, SLC33A2, FARSB, ALKBH8, DHRS3, ADGRE1, DMAC1, PNKD, KMT5C, NEURL4, CPSF3, TMEM170B, ALAD, SLC25A24, RPRD2, TRERF1, PARD3, LDHA, ASMTL, RGS3, FDXR, RUNX1, APH1A, UBXN4, BCLAF1, LAMB2, NDRG3, CALU, CTSL, ATRN, DBI, EVA1B, CRNKL1, MAPK3, HNRNPD, GLYR1, RECQL4, CGAS, CPOX, SUGP1, RRM2, MGLL, PCYOX1, ESD, DDX60L, GLS, H3-3B, ORC3, ALDH1A3, NABP1, PTPN13, FAF2, TAF1, CELSR2, RRAD, OGT, MGAT5B, PTEN, TSR1, EZR, UCP2, FCHO1, RNF111, IRS2, ABCE1, PARN, MMP16, MELK, AK4, NRARP, COX6A1, SRGAP1, DCAF17, ZNFX1, SON, RHPN2, TRIM8, RHOV, DIAPH1, N4BP2, ZNF75A, RAI14, PLCB4, ZBTB21, PARP10, PSPC1, CLMB, BAG3, NEU1, MAK16, TIMMDC1, CDCA2, NOL9, RHOT2, EIF2S2, APP, SYNM, ZDHHC24, SLC25A6, UNC45A, FANCI, AP3M1, PLPPR3, ACTR3, IPO5, SLC25A1, RFX5, SNW1, MET, FZD2, TRIB3, ZC3HAV1L, PAFAH1B3, CASC3, ID1, CTDSPL2, SPRED2, THOC2, ANXA5, ZNHIT6, DCAKD, MSH2, NSMCE1, CEP57, PHPT1, IMPA2, GPC1, MICALL2, DUSP8, AKAP12, TAX1BP1, ATP13A3, PDAP1, RRN3, KCNF1, FAH, ALDH3B1, AK2, WDFY2, RNFT2, PUM1, GPR160, LAMB1, AP1M2, MSANTD3, DDX18, RAB26, GARRE1, RUSC2, FBXW2, STC1, RLIM, ASXL1, TRMT61A, ALDH1B1, PTGER4, DDX5, PCNX2, TMEM161A, ZNF574, KIF18A, TPM2, PNN, SORT1, NDRG1, CCBE1, ITPR3, DGAT1, CENPX, DSE, EPS15, RIF1, ATP9B, CITED4, CCL20, ITGA5, THBS1, NEDD4L, SLCO2B1, MFNG, NME3, TUBG1, STK40, SRSF10, TTC7A, PTGES, WDHD1, DNAJB6, PDE4D, IGSF8, PACSIN2, SDE2, SLC45A3, TCF12, PABPC4, NAGA, MAGED1, GLUD1, FRMD6, NR2F6, TEDC1, TRMT6, XIAP, SFRP1, DNAJC5, FOXM1, AEN, AP4E1, CNTNAP3B, SRC, CCNH, KIAA1549L, OTUD4, PRDM4, PHF21A, IGF2BP1, CD320, UBA2, SLC2A1, SHMT1, MTLN, ARMC7, TLE5, ANKRD9, POLR2E, POLR2F, SMARCA2, S100A11, FOXO4, TRMT10C, INTS3, EIF3D, MALSU1, S1PR5, KDM1B, HSD17B4, NAV3, NEXN, SSBP1, KLF10, ORAI3, SLC35F2, COL6A1, PDE4B, SRRM1, COASY, CAPNS1, MRC2, DEDD2, SLC27A5, RAB35, CFAP68, SSNA1, ARHGEF9, SP1, PRR11, SRPK1, ADRB2, PSMD12, ZNF292, GALK1, TBCK, COIL, HMGB1, CNTNAP3, BRCC3, PHAX, FBXO21, DDX42, HJURP, TFAP2C, COX17, PRP4K, STX11, TTL, PTPRS, UTP15, GPR135, IFITM3, PPP1CA, NLGN2, PAQR5, CENPA, TUBG2, OCLN, USP47, UPP1, CDC42BPB, RSF1, ZNF488, ST3GAL5, ENAH, BMP6, EIF3E, DMAC2, PCED1A, BTBD10, FOXO3, NACC1, GTF3C4, PCBP4, MSN, GGT7, SLC16A3, DGCR8, THOP1, XPO7, HES4, ECPAS, EIF4EBP1, HSPA8, PIP4K2B, AMMECR1, ABHD4, CCNG1, CD38, RPS24, MTA2, ARL8B, UFL1, PRKACA, SPMAP2, DBNDD1, THAP2, STARD8, ZNF512B, SUN1, LHX2, MTMR11, PDCD6IP, EDN1, RIOK2, NSD1, NUB1, LPCAT3, RPF2, UAP1, HCFC1R1, PROSER2, PRDM2, MAN2B1, NEDD4, KCMF1, CCS, CYC1, UHMK1, HAUS6, PLRG1, NLN, FAM216A, NUCLEOLIN, PTPRH, GPCPD1, PITHD1, TUFT1, EBI3, ANKRD33B, KYNU, NOMO3, ANXA1, SREBF1, SMC6, HSPA9, ICOSLG, NOL11, SUOX, NOTCH3, TNFRSF21, CDC6, TLE4, CACTIN, NAGLU, PMS1, COPS2, CDC42EP4, REPIN1, CENPB, YME1L1, STMN3, TMEM94, LDOC1, NACC2, DENND3, ITGAV, DOCK4, RAB18, BTN3A1, PCK2, PTGES2, ADAM12, FBXO2, CCT8, LIMD2, SGPL1, TIMP2, EIF5B, ZNF518A, SNRPB, MAP7D3, SHTN1, BMAL2, LITAF, TNFAIP1, KMT2C, TSN, EIF1, QTRT2, ACSS2, KLHL9, NUP107, DIDO1, RPS6KA4, MBOAT7, NIPAL1, DOCK7, ENTPD5, KPTN, NUDT1, SOX18, AURKA, RUNX3, RPS6KA1, RPF1, WDR41, ORC4, SINHCAF, GUCD1, WDR36, LMTK3, TIPARP, IFT70A, KDM4C, USP53, IGFBP3, TEP1, NCAPG, PTMS, CKAP5, PLCD3, RC3H1, PPIL4, SLC2A4RG, TXN, WDR6, C1QTNF1, ZNF33B, ERP44, COL4A3, ELOA, RBMS1, IPO13, TAPBP, CENPU, DDX54, UTP4, ARHGAP35, CNP, PARVA, ANTXR1, SLC39A7, ADGRB1, SMC3, PDE12, ICMT, ADGRL1, GOLGA1, TMCC2, NIP7, MZT2A, SMARCA1, CEBPD, TMEM33, COL7A1, TMEM40, VRK2, HOXB9, PPP1R12A, ADORA2B, LTB, FASN, PAICS, HSPG2, LRP6, TUBGCP3, AHCYL1, CDC20, FBXO5, BEX3, TRIP11, EIF3M, TMEM109, GNAI1, AKAP5, HYOU1, MAP2K7, FKBP8, TSC22D4, PDE10A, PLPBP, EHBP1L1, PITPNM1, PFN2, GEN1, TROAP, XPOT, ATP6V1F, MPP2, GDF15, ENGASE, MTREX, PSMA3, TMEM230, EXOSC8, MICB, MGAT3, SRSF9, GLRX3, PRMT5, CRAT, RNF38, ELF1, SYNGR1, STX6, FIGNL1, CEMIP2, EPRS1, ARHGEF25, KLHDC7A, KCNN4, MSRB2, RPL37A, RNF157, NMRAL1, DIAPH2, ABHD5, ARFGAP1, TYW3, SOWAHD, LRATD2, SCO1, PHF6, SRSF5, ALKBH4, PSMB8, DDX24, FGFR1, RPP25, YTHDF2, NOMO2, RBM14, AP3B1, ASAP1, REEP5, CXXC5, SEC23B, NEBL, SMAP2, VPS36, PLGRKT, ACTL6A, HMG20B, FLOT2, ULK3, SKA1, TBC1D5, MAGOHB, NAT14, SLC25A11, PLCXD1, SUPV3L1, FBXL19, ZNF587B, SRFBP1, KIF20B, TIPE1, SRP72, TOP1MT, ODC1, BPGM, HNF1B, RGS19, RAD18, AMH, USP31, BLTP3A, ZMAT3, RASA1, HERPUD1, PPP1R13L, NOP58, CFLAR, MYPN, MICAL2, AZIN2, KDM3A, DDX27, AXL, YWHAZ, PHKG2, DIS3, UFM1, IFI6, RBBP8, RHBDL3, DNTTIP2, GTF2E1, DAPK3, MKNK2, SH2D3A, STMN1, ZNF296, NFX1, PLCH2, HNRNPA3, POLR3A, TOP1, PRSS23, ARID1A, ESF1, BAP1, TGFB2, EPG5, WARS1, CRCP, ATG7, DMPK, NIBAN1, TRNP1, SMC2, KPNA4, SEC16A, CD55, AIMP2, MAP3K12, PEX5, GGNBP2, DBP, PC, ASPNAT, SPG11, EEIG2, TASOR2, DDX20, PRKD2, NFIB, SCFD1, TRIB1, ATP6V1D, AJM1, ERAP1, NEMF, FOSL1, RAB27B, SFN, LONP1, PYGL, MRTFA, PTGR1, SERINC2, GALNT2, IFI27L1, NFE2L2, TDP2, MEX3A, FBXW9, TMEM63B, CTNNA1, CEP170B, LMNB2, NEIL3, SFR1, PALLD, ETS2, TNIP1, CD70, HFE, SLX4, PLAUR, EIF2A, SCARA3, HSP90AB1, TGFBR2, CAPN1, MAPKAPK3, IMMT, SIGIRR, CORO2B, PLOD1, PPP1R26, MORF4L1, CKAP2L, ICE2, ZNF692, AMIGO2, CUEDC1, SKA3, WDR26, U2AF1, SLC38A12, PITPNB, RBPJ, WNT7B, UPK3B, BBC3, SEMA6B, PSMB5, ILRUN, PTPN14, NPR3, TRIO, B4GALT3, HMOX2, LARP4, TNPO1, DIPK1B, H2BC12, RHOBTB2, MAEA, TUBA1A, CDKN2C, KIF13A, DDX6, FCF1, BCAT1, MAP1B, SDAD1, APRT, FSTL1, TPM4, NECAB3, NSRP1, LRRFIP1, OGDH, OAS1, INPPL1, THUMPD1, SPAG9, MRPS30, NPTXR, VASN, RNF20, ARHGAP29, FBXO45, PHLDB2, CEBPG, EPB41L1, PLBD2, FAM168A, TRIM3, COL18A1, RND3, SSBP4, NINJ1, GAPDH, CCDC28B, SCAMP5, ABHD17A, GSDMD, AHDC1, UCHL1, WRAP53, NUP155, SLC3A2, MAP3K11, MTHFD2, EIF3A, RNMT, EPS8L2, IL6ST, UNKL, GPI, FSTL3, CCN2, FRK, RECQL, BHLHE40, DCAF16, LAMC2, CA12, SQSTM1, FYTTD1, NUP153, SLC7A11, ELF4, SCRIB, BUD31, STK11, APLP1, ANXA8, CFAP251, ZNF302, GNAI3, MFN2, RBM3, RABL6, MUC13, TMEM115, CPM, ZNF138, NHERF2, MYBBP1A, MCL1, RAB5C, SLC38A1, SRSF6, IGSF3, SAV1, GDI2, CYB5A, SACS, CNTROB, GRPEL1, DDIT3, PEX6, UBR4, EPB41L2, IRAK1, GRB10, GTF2H1, SRSF7, ANXA11, H2AJ, DDX21, GDE1, SOD2, CSGALNACT2, ARRDC3, LZTS2, DCUN1D3, AXIN2, MAP2, P3H3, ERRFI1, DUSP4, RANBP2, HMOX1, LRRC45, RETSAT, APEH, KRABD3, TEAD2, CFAP97, NPM1, INHBA, LASP1, SLC30A1, PSMD6, SLU7, FLNB, PPP1R14B, ACADVL, SEH1L, CNBP, POLH, TAF9, CCNY, PIDD1, PGM1, SLC47A1, PHETA1, ZKSCAN1, POP1, ZNF280C, ERI1, TSPAN13, DUSP1, SLC5A3, GPT2, PCM1, ZNF622, CSF1, CHCHD10, TRA2B, MPDZ, IFI27L2, ZNF219, KIF3C, FBXO28, EEF1A1, USP21, CYB561, MAP3K9, CEP104, DIXDC1, PGRMC2, AP1S2, ERI3, VAMP3, DDX10, PPP2R2A, MISP, RBL1, CLSTN3, VEZT, IQGAP1, GPRC5A, GMPPB, DSTN, ZW10, PLIN2, PEX2, ABCB9, MT1E, BRIX1, CAPRIN1, EREG, MINPP1, CD274, DNAJC2, ELFN2, NUP50, GPRIN2, BAX, RIMS3, PLCD1, NOL10, MAFF, GRK5, CACFD1, CD59, PALM, FZD7, MAPK8IP2, ZNF267, KLF4, CHTF18, AHRR, MIEF2, XRN2, AKAP9, CHST14, B4GALNT4, LRRC58, NECTIN2, PXDC1, FNDC3B, PPP2R3A, DDR1, MKRN2, TEX10, GOLGA2, SOCS5, CHD7, PRELID3B, SKA2, BCAM, EIF5A, EWSR1, STX4, TBK1, UTP20, ICE1, ZSWIM8, ST3GAL2, NXN, MT1X, GAMT, TMEM209, CRIM1, SLITRK5, OSGIN1, IRF3, PHGDH, IRAK2, PDGFC, SNPH, DHFR, ERBIN, ACTB, ETV1, SLC27A1, SLC9A7, ZBED1, MSRB1, BTBD6, LHPP, LRP1, ANXA6, GRAMD4, TRAF6, RFC1, IL22RA1, GMIP, EML3, SEMA4D, MYRF, LRRC8D, IQGAP3, KRT7, SH3KBP1, RUSC1, ATG13, MVD, CABIN1, PABPC1, MOB3C, IL11RA, CTSF, CUX1, IRF2BP1, IL6, ADAM15, SLC2A6, ANKRD13D, GAS2L1, MAP4K3, ZNF652, THRA, FDPS, COL13A1, TSPAN9, BNC1, BUD23, SLC1A4, NFKBIE, HK2, GFPT2, PBXIP1, ENTPD7, FAM193A, VGF, METTL9, ULK2, DOCK5, TNS2, FBXO27, SGSM2, SMC4, PGD, SENP3, GSN, AFDN, TWF1, PDIA6, MCM4, PPA1, SF3B3, TAP1, ECHDC1, HPCAL1, RNPS1, TBC1D4, PRAME, RELB, DHX40, CEP290, LAMB3, MYC, ODR4, CAMK2G, MXI1, SLC25A23, EML2, PPL, YTHDC1, IPO7, HKDC1, TXNRD1, OGFRL1, SETD2, TRIM25, PARP4, SF3B4, PLOD2, PGGHG, LGALS3BP, HPRT1, RPAP2, RNF24, TMED2, AIDA, DCLRE1A, PPP4C, MT-ND6, KLF13, TKT, USP37, DHX29, WDR3, ANLN, ZWILCH, WBP1L, NR4A1, PRDX1, IP6K1, VCL, TSPAN4, USP36, MYLK, ANXA8L1, CEP63, AURKB, WRN, SUSD2, SF3A1, CEBPZ, OLA1, CYP1B1, MED15, CDK6, IVNS1ABP, BCL3, VAV3, KLF6, RILPL2, RBM47, OAS3, LGR4, ZNF277, MYPOP, TAOK1, SBF2, ISYNA1, IMPACT, POLR2A, RNF25, CNTNAP3C, POLD3, CSTF2, NCS1, U2AF2, FNTA, SFT2D2, TFDP1, NLRX1, TTK, MARK4, MED6, MED19, ID3, PPP1R15A, AOPEP, MYD88, CNNM4, DDB2, HSD17B14, DNHD1, CAST, CHST12, BCAR3, LAMA5, CARMIL1, RPUSD1, DYNLRB1, PAQR7, PHLDB3, AMD1, RSAD1, SLC16A5, CARS1, RNPEP, HSPA13, VIM, SYNE1, AMPD3, RARS1, FAM204A, MAPKAPK5, DHX15, AIP, SLC19A1, MYO1B, WDR62, SLC12A4, CLIC1, SELENOW, TPX2, WDR35, ADAM11, MNT, DSG2, MSI2, HS1BP3, AARS1, OTX1, MRPS31, TTC19, TCIRG1, RGMB, SBDS, MRE11, ZDHHC18, NMD3, ECM2, RAP1B, GLTP, SLC35F5, STAT3, RPS27L, FBXL2, ACSL4, MED13, RPS6KB1, NTPCR, L1CAM, VDR, LSS, TXNL4B, MTMR6, ITGA6, FBXW5, NFASC, NR2F1, ADCK5, CLIP1, ALPK2, MXD3, ANXA2, RPAP3, GFM1, BAZ1A, TPP2, AIMP1, GTPBP4, RFWD3, TUG1, OXSR1, GALNS, CCN1, YIF1B, MPC2, PSME3IP1, TOR4A, BTBD1, MGST1, ACOT2, TMEM37, UBL4A, STUB1, FUS, WBP4, PSMB4, FBXO30, IARS1, CTNNBIP1, TFEB, TMEM179B, RTN4, EPHB4, KIAA0930, ADAMTS1, CCDC59, ELP3, PLEKHG4, RASAL2, MLPH, TRAM1, REEP2, ASCC1, PIK3CD, DYNC1I2, SGK2, PIM2, NID2, SLC39A14, SETD7, MED29, MAT2A, MEGF6, MVK, PITPNA, SPEN, TGFBI, POLG, CPT1A, SEMA4B, LY6K, DDX56, HSPD1, ALMS1, XBP1, BTG3, ARHGEF28, CHST3, CTSD, MGAT1, ABCA2, SESN1, YBX3, CDKN1A, KDM5C, PCLO, MEAF6, EAPP, SSU72, NUP98, BAZ1B, KCNQ2, TWIST1, ATG2A, CDK2AP1, CETN2, BCL9, SGK1, BZW1, PAWR, SIN3A, CBX5, LPCAT4, SCAF8, MIX23, CLIP2, MT-CO1, CLDN1, PLPPR2, MRPS26, TMUB2, PDK1, TECPR1, RPS15, ENTREP3, ACBD4, PGAM1, ECD, MTIF3, CENPF, BCL2A1, SEC22B, LDLR, STAT2, FNBP1L, TARBP2, TLE1, TMEM156, PSMB9, ANXA3, SYT15, SOCS3, UBA6, HEG1, SEC31A, PDIA4, ZFR, PPM1F, NBPF3, EIF3J, RAB40C, PLP2, BCOR, PTPRF, IDH2, PURB, PRKAA1, LAMC1, PSMF1, INA, MCM5, ATP6AP1, EGFR, NELFA, POGLUT1, RFTN1, TSTD2, GNL2, TAOK2, FIBP, NAA35, TNKS, GADD45A, RAP1GAP2, E2F6, ZGPAT, CHD5, MYO1E, SCD, FOXC2, CKS1B, ISCU, DENND4A, NCF2, XYLT2, CLIC4, LRRC20, ZNF185, PA2G4, FAF1, LRFN1, NME4, SLC16A6, MAPKBP1, NOP56, ZCCHC7, DNMT1, NOP14, PPP1R14A, CCDC85C, OXLD1, ATL3, KLF7, MPHOSPH10, PEG10, SSR3, EFCAB10, CKAP4, QPCTL, RPL29, SH2B1, MOV10, PLAA, SPOCK1, ELOF1, SORD, ISG20L2, SLC45A4, MRPL1, ADIPOR2, TMEM14B, MYL12A, PAK1IP1, RPL7, ARFGEF3, SELENOH, CCAR1, WNK2, SPIRE1, LIFR, PHLDA1, LYPLA2, SLC26A6, CNOT10, TCP1, RPL4, PRPF40A, CDCA4, TSEN34, TOMM70, UTP25, SUPT3H, INSIG1, SNU13, OGFOD3, AZIN1, CD24, MB21D2, PCID2, GNG12, ZBTB7B, DKK3, NR0B1, SLC12A9, TYK2, MAP7D1, MRPL35, OLFML3, PMAIP1, RANGAP1, RHPN1, NR1D2, MCM7, AHCTF1, SMOX, ELOVL6, OAZ2, SEC61G, BMPER, RXRA, CKS2, CYBA, CALCOCO2, G3BP1, BAZ2A, KLHL25, MMGT1, RAB3GAP1, MTURN, NARS1, DAW1, FKBP15, ATN1, REPS1, UTP14A, WASF2, ANKRD18A, KAT7, TRIM67, P4HA1, PTPA, NT5DC3, ATIC, SAC3D1, CEP68, SNX10, HMGB2, SMC5, EXTL2, PTPN2, KIFC2, TOB1, SELENOO, ANKRD11, ACSM3, SKIC2, MOK, ATF4, TSC22D2, AMMECR1L, ZNF350, PLXNB2, NAT10, MSL1, CCDC191, CDKN3, YARS1, ZNF551, ERGIC2, BTF3L4, PSMG1, CALR, CUL7, RRP15, TM4SF1, ARSJ, PDGFD, NPAT, BABAM2, AGRN, CMSS1, SLC67A2, PSMD3, GSDMB, PGPEP1, CD99L2, ACCS, SET, DNAJC7, NT5C2, RRP12, GPX8, CHCHD1, HDGFL2, CCDC80, ROMO1, GUF1, RLF, DNPH1, MT2A, UBE2M, EHD3, HEXIM1, KDELR1, ORAI2, UNC119, PBX2, ATP9A, ACSS1, OSMR, LTN1, IL1R1, TIMM10B, EEA1, TNK2, JPH2, SMIM14, SLC6A6, FBLN1, WDR43, KLHL21, CFL1, FZD9, JUN, ETS1, CNPPD1, UBAP2L, STIP1, KLF5, UBE2E3, DARS1, DPP7, HOMER3, TNFAIP3, SF3A3, IGF2BP3, FAM89A, CEP55, GOLT1B, RIN2, ALOXE3, PRCP, ZNF772, MRFAP1, MAPK1IP1L, CREM, CREB1, VEGFA, FNIP1, TRAF1, MRPS35, USP15, USF1, MCOLN1, PRPF3, KARS1, B4GAT1, ARHGEF2, STT3A, COMMD6, PON3, CALM3, CTBP1, ANK2, ACOT7, U2SURP, SERPINH1, UBE2S, TOMM7, SMAD6, JOSD1, ECT2, CAVIN1, ASTN2, TMEM161B, TES, CASP7, HEATR1, TSC22D1, CCZ1B, CDC16, ZFP36L1, RPL22, BLOC1S3, TRAF4, ZNF207, MARVELD1, DCAF4, GLO1, TNFAIP2, DTX3, SDF4, PUM3, LIF, HMGN2, MKLN1, TIMELESS, C2orf68, B4GALT1, ITM2C, SAMD9, IGF2BP2, CTSV, PLD3, CHML, SF3B1, NR5A2, SCPEP1, UBA1, ARPC3, BUB3, SUPT16H, HSPA1A, RIOK3, ACTN1, CXCL3, CD2AP, GNPNAT1, DEK, SH2B3, CSNK2A1, SLC25A22, GMPR2, GRAMD1B, NOL8, NOB1, HSBP1, NCR3LG1, HPSE, MAP4K2, TUBA1C, ELF3, CEP135, SLBP, PANK2, PGP, SEL1L3, IFT38, DNMT3A, PPP1R15B, SERTAD3, HIF1A, SARS2, JAK1, PVR, VSIG10, CAMSAP1, AKT3, CHD3, TSEN15, PCNX4, DHRS2, POLR3C, NCOR2, MRPL15, WFS1, PREB, COPS3, CYB5B, CEP250, DAP3, TMEM160, TMEM185B, SBF1, ACAA1, EP400, CAMSAP2, MYO18A, ZMYND11, SLC16A9, COPB1, PCYT1A, LIMK1, PHLDA3, SCRN2, BTBD2, PGRMC1, PIK3C2B, CGN, RARG, SLFN5, LTBR, TMEM14C, CLASP2, ABL2, GATA6, DARS2, VAV2, TNRC6A, CYB561A3, AUP1, ARHGAP27, ENC1, GORASP1, CPNE1, SPDYE3, DDX50, UBAP2, SMARCA5, ANO8, CIAO2B, QSER1, GNPTAB, SELENON, TPM3, OPN3, HSPB1, DAGLA, MTR, CIC, ZFHX3, TMEM154, FITM2, PPIF, PFKM, NCOA4, RAB3D, MAP2K2, XRCC5, ABCC4, KIF11, CHD1, ZDHHC5, GPAA1, C3orf18, SFPQ, SIRT3, HACL2, ZNF358, BRCA2, CDIPT, MCM10, THEM6, SLC9B2, AP3D1, GPX3, DRG1, UBL5, BNIP3L, TCEAL3, KIAA1191, C1RL, PSAT1, KIF23, RBM24, CPSF1, HNRNPM, ZNF274, EP300, GPATCH2L, RAB13, ZNF777, CANX, RAI1, NUP214, PICALM, CUL4A, RTKN, NHSL3, TSKU, CSTB, CASP8, FKBP4, ZCCHC8, DNAJC9, IL32, MLLT3, EPHA2, FEM1C, SH2D4A, RSL1D1, CAPZA1, AMOTL2, FAR1, FLNA, LRPPRC, CCT2, DENND5A, TXNRD2, AGFG2, FAHD1, NAV2, CCDC102A, ECE1, TGFBR3, MAPK6, BORA, VRK1, PHF1, ARHGEF39, FAM107B, RHOA, ZMYM3, TSG101, NHERF1, BCR, CFAP263, LMO7, RYBP, TYSND1, TSPAN15, SLC25A10, STC2, EPC2, NFKB1, MITF, MRPS22, STPG1, IER5L, AATF, MYOM3, CLU, CHPF, UPF2, PANK1, LRRFIP2, EDA2R, DTL, IGFBP4, EEF1A2, RIPK4, BRSK2, CACNG7, RRM1, QKI, ATP6V1A, MAP2K3, ZNF672, EIF2S1, MYH9, PRXL2A, GART, KSR1, BLZF1, HMCES, PPP1R3C, TUBB4A, CADM4, PES1, SIRT1, FAM219A, SLC29A2, PSME2, KCNMA1, FGF2, SLC26A11, BLMH, DYNC1LI1, EIF3H, LLGL1, ORC5, MT-ND1, F8A1, PIF1, SESN2, CSE1L, NOTCH2, NCKAP5L, CD44, SDC1, PRDX3, SMO, ABCC5, VPS45, CALM2, SPR, SYNCRIP, HSPA1B, ATP6V0E1, GAA, TP53BP2, ASPHD1, MRPL14, ARHGEF4, CNTNAP1, NT5C3A, TNFRSF1A, HSD17B12, BNIP3, PSRC1, DHCR7, SCRN1, EXOSC9, KCNAB2, GCC2, USB1, SMARCC1, RABEPK, AKT1, NUDCD1, NDUFV1, TTYH3, ANPEP, NIFK, STAG2, KIF22, SERPINE1, VLDLR, MRI1, CD276, ARRB1, RBM28, NSMAF, TEDC2, ETF1, MAP4, TSLIG3A, ZNF618, RPS28, LARS1, CCNA2, PRRC2C, SNN, SBK2, MTCL2, TARS1, SMG7, NBR1, DOLK, TSC22D3, PEPD, KICS2, ADK, TMC5, HMGA2, PAF1, PDCD11, RELA, BMS1, PABPC1L, RSPO3, MPST, TCEA1, GSPT1, ABHD8, ATP2A2, PDLIM1, IRS1, SSB, CUL2, CNOT9, MLEC, SAMD4A, WDR75, ASF1B, PRRC2A, SPATA20, CCND3, MYEF2, MAP1LC3B, CORO1C, FASTKD2, AHNAK, ZNF480, SMS, TMEM165, CCDC106, STARD13, RNF182, ADAMTS15, CREB5, TOP3A, DHX57, UTP6, KMT2A, FERMT2, UACA, TMEM123, PPID, EHMT2, CPA4, FAM171A2, SERPINB8, GABPB2, SKIL, HIGD1A, TFG, TRIM62, HGS, RAB9A, HMGN4, VPS51, CKAP2, SLC29A4, PRPF38A, COL12A1, ZMIZ2, POLR1E, AMPD2, RRBP1, RBBP9, LRIF1, ABI1, C3orf52, TNFRSF10D, BIRC5, ARHGAP10, VSIR, MT-CYB, TJP1, PTBP1, UTP11, GNL1, GM2A, ITGB1, DCTN4, RPS4Y1, BTG2, ALDH18A1, CCM2, HAPSTR1, BORCS6, BRCA1, DCAF7, VPS35, LRPAP1, PPP1R9B, NAMPT, SETX, TMEM43, SCCPDH, CAD, OGFR, CTNNAL1, THOC1, OGA, MOGS, H4C9, ARL4C, MNX1, MAN2A1, NTN4, SNX6, THAP12, ADM, PLEKHH3, THUMPD3, MRPL28, LARP4B, GMPS, USP8, NOLC1, TPD52L2, NDC80, WDR1, COG5, SPTAN1, SNRPD1, VARS1, PHF5A, SLC7A1, TRIAP1, HS6ST1, MTHFD1L, RAC1, SPTBN1, EXOSC10, MAPRE1, ZSWIM9, UMPS, EPN1, AQR, PPIH, ZRANB3, CD82, PDE4DIP, PIAS3, CXCL2, LPP, TFPI, RNF145, DIAPH3, IFIT1, CRYBG3, SPAG5, NT5E, CDV3, RPS5, SIPA1, FUBP1, PXN, SLC1A5, PNPLA6, PTOV1, OBSCN, THOC5, JMJD8, ERO1A, TMEM132A, RPS26, ATAD2, TATDN3, NUDT16, EFL1, HOXC13, ZNF142, MCTS1, PIP5K1A, ATP5F1A, MAP3K20, MIDN, MEGF8, CSNK2A3, MLH3, KAZALD1, AKT2, FAABTP, MYO5A, HHIPL2, ARFGAP2, SNX5, OFD1, TNS3, ACOT9, SPATS2L, RAB39B, ECSIT, ADISSP, JPT2, PTBP3, SMG1, SMURF2, ACSL3, PSMA7, SIM2

Column: DataSheet2.xlsx-Table_S8-Table_S8_Significantly_differential_genes_in_A549_cells_treated_with_proline_and_cisplatin_compared_with_the_A549_cells_treated_with_cisplatin_alone_Group_3
Caption: Click here for additional data file
Genes (889): NUP107, COL18A1, IRAK2, SLC7A11, NPTXR, CAV1, ATP2B4, MEAF6, EHD3, DMPK, ERO1A, RRBP1, KLF5, KCNF1, RRM1, FAM107B, FOXO3, CAMK1D, JUND, PPM1D, XYLT2, ARL4C, CEBPG, ALOXE3, LIN7C, ATAD2, LAMA5, TMC5, GREM1, PROSER2, NR0B1, SEMA3A, OSBPL9, PTPRM, H4C9, RIT1, RRP12, PLCXD2, DNAAF9, GARS1, ALKBH2, CLIC4, PTMS, CRNKL1, MIDN, PPIA, LAMB3, RSL24D1, SETD7, SH3PXD2A, SURF4, ABCA2, FBLN1, BRD3, TMUB2, PLEKHM1, BUB3, GLUD1, PC, DSTN, PDIA4, APEX2, ACSS1, DDX23, DHCR7, ZDHHC18, CREB5, UHMK1, SPATS2L, SEMA6B, MAN2A1, ACADVL, PRKCD, NUDC, PPP1R3G, IL6ST, SLCO1B3, DMAC2, VGF, EBPL, LMNB2, RNF145, WNT3, NNMT, KLHL21, PGM1, PRCP, TNFAIP3, SMURF2, HK2, RIOK3, FASN, PCNX4, FBXL19, SPACA6, SHTN1, MINK1, IRS1, AHNAK, CSTF3, TPD52L2, MVK, DUSP4, JAKMIP3, SLC25A37, RGS3, COL12A1, RUNX1, PLIN2, NOP58, BMAL2, GSDMD, APEH, FHL1, SNPH, CD59, FDPS, ATP13A3, PSMB9, TUBB4B, MRPL36, PPP1R15A, FZD6, PNKD, GPRIN2, COMMD6, CADM4, FOXD1, MRPL55, PHLDA1, STYX, ZBTB21, ADGRE1, RHPN1, SLC25A16, RAB11FIP2, PALLD, AKR1C2, RNF157, CLSPN, KLHL9, MEGF6, EPS15, HSPA1A, MSI2, KLF6, ANKRD36, ERGIC3, BTBD1, PCK2, BRMS1, BLOC1S2, TAX1BP1, PGP, TNRC18, RIPK4, GPHRB, CDH4, SLC25A24, ZC3HAV1L, RPL17, JMJD8, RELA, GOLGA8B, SLC2A6, LNPEP, SFT2D2, KIAA0930, UBE2M, GLO1, MAGED1, ZNF280C, WFS1, DDB2, SMAD6, FBXO27, PARP4, HNF1B, THEM6, IGFBP4, APP, PPL, BNC1, GPC1, EOGT, CNTNAP3, FGD6, USP36, MPST, TNFAIP1, HPCAL1, CDCA8, MTMR1, RNF149, RLIM, CYC1, MXD3, RABGAP1L, PDE12, AREG, ACSS2, WNK2, SAPCD2, DCAKD, HES4, TLE3, VRK2, CRIP2, AMIGO2, SLC30A1, TPCN1, MTX3, AR, CDC42EP4, SGK1, LDHB, FYTTD1, ACAT2, MAPK1IP1L, CD24, H2BC12, GADD45A, CLIP1, PYGL, DCAF16, COL6A1, OGA, CITED4, IFITM2, DNHD1, IRAK1, PSMB6, EEIG1, BNIP3, DSG2, NABP2, PIF1, IER5L, MAFF, IMP4, MUC13, ELFN2, NME4, TP53INP1, THAP12, TIPE1, POLR3A, NOTCH2, EZR, TTC19, PLOD1, PCID2, CORO1C, SPAG5, RRN3, SLC25A11, STARD8, SYNCRIP, MDM2, PRKAB1, TRAF1, MRPS26, ABL2, CALR, CLPTM1, ORMDL3, MYO10, PECR, PHLPP1, HIP1R, C6orf62, DENND5A, MYL6B, FLOT2, EIF3M, SAT1, TMED3, DUSP3, RPRD2, TMEM185B, TXNDC5, MAP4K3, PCNA, LGR4, RRM2, NCR3LG1, ALAD, TUBG1, VAV2, MIB2, PSMD3, MTA2, U2SURP, LAMB1, SLC16A3, FSTL3, ASPNAT, RBM27, ACACA, PPM1H, GMFB, TMEM87B, TCEA1, BIRC5, ANXA4, SLC39A14, CENPA, NAV1, IL11, EIF5A, VSIR, MYADM, BRCA1, SLC33A2, PPIB, OTUD4, ZNF460, CALCOCO2, FZD2, FAM89A, OSBPL8, FAS, RTF2, STX10, GTPBP4, OGFRL1, MET, HEG1, CD320, ANKRD33B, YBX3, GRPEL2, SLCO2B1, LAMB2, TRIO, ABCC10, VPS37B, GSN, AP3B1, CDC20, LRP5, TNFRSF1A, BOP1, NCF2, CBR1, ANK1, SLC16A9, CD38, GALK1, KLF7, AKR1B15, NEK2, MLF2, DUSP1, NR2F6, PGGHG, PSME2, GAA, MRPL12, ARHGEF4, GXYLT1, TECR, NDUFAF3, AK4, SLC26A6, UFM1, QARS1, SESN2, PFN2, SLC25A5, GSDME, ERRFI1, STAG2, CALM3, NIPAL3, GPS1, BTG2, GMDS, NID2, ZNF655, IGF2BP3, TRMT2A, CREB3L2, MEX3C, NARS1, CFLAR, SERPINE1, RPS3, PAFAH1B2, ATP9A, CD99L2, SLC31A1, IMMT, WDR4, MPC2, C1orf198, AMPD3, SEC31A, PRPF40A, ANXA1, DGKA, COPB1, FTCDNL1, MEAK7, CCN1, LSM2, OPN3, PTBP3, WDR54, CDK6, NR2C1, SGMS2, PRKAB2, SLC38A12, BZW1, PLOD2, C20orf96, ILRUN, EPM2AIP1, IFNAR1, KPNA2, MRPL14, PTGES, STMN3, CTSL, FUS, KHSRP, KYNU, TDP2, PCYOX1, HSD17B14, ZNF185, CARS1, CASP8, ADRB2, GALNT18, HPRT1, CLU, WARS1, DENND4A, UAP1, ULK1, PAWR, SINHCAF, ADRM1, LTBP4, FZR1, SLFN5, HSPA5, SEPTIN7, ACOT9, DUSP8, ISOC2, LDLR, ENC1, CD82, CYP4F11, SMARCA1, DTYMK, SLC19A1, CHMP6, NDRG1, DDX18, SBDS, GART, MAP2K7, PTBP1, RBMS1, VLDLR, C19orf53, SARS1, CCDC86, MXI1, SAV1, N4BP2, PPM1G, TUG1, PLPP3, RAP1B, ZNF692, ID3, DNM1, GNAI3, COASY, TP53BP2, IMPACT, PDK1, TOM1, HSD17B10, DNAJB6, BLTP3A, NIFK, SCD, STPG1, POLR2I, SYNM, TMEM109, PTX3, ETS1, FKBP4, LPGAT1, PIDD1, ANAPC2, BCR, THRA, IRF2BP2, PTTG1, EXOC4, NIBAN1, TMEM165, MKI67, ZNF618, ATP6AP1, STARD13, LGALS3BP, PABPC1, EPRS1, ANTXR2, TROAP, BTBD19, PHGDH, DNPH1, RPL8, NDRG3, CEP135, SLC25A6, GPAA1, SMO, LACC1, DDOST, WASF2, USP31, CDC25B, HSPA8, NIPSNAP1, EPG5, HHIPL2, TMEM230, JUN, TRIM25, NOTCH3, SLIT3, FAABTP, SLC7A1, CYB5R1, SFN, UGDH, ARID3B, TLN2, ATP5MF, NRARP, ACBD3, PSPC1, CYB5A, MZT2B, MANF, SLC1A5, GET3, TMEM132A, BBC3, SIPA1, FADS2, SLC39A7, XIAP, TES, SCPEP1, OLFML2B, DBNDD1, RHOV, BAG3, SLC61A1, RPS15A, AKR1C3, AFDN, TJP1, PAQR5, CENPX, ABHD4, ARFRP1, RNF14, PSAT1, DDX21, NTN4, MYO18A, EBP, EIF4A1, HDAC9, XBP1, SDC1, FBXO3, TXNDC9, LSS, AKR1B10, CHD5, SF3A2, BCOR, MISP, SAMD4A, SACK1D, VPS36, CAMSAP2, TMEM147, RNF26, KIAA0319, RPL13A, NR1D2, CHST12, SVEP1, ADM2, CAST, PTPA, DCBLD2, GLCE, B4GAT1, IGFBP3, XPNPEP3, RTKN, SSU72, PTPRS, PMAIP1, SLC2A1, CPM, ATF3, TGFBR1, MYBL1, RAB29, PLEKHH3, GTF2H3, PLEKHG4, MRC2, TFPI, G6PD, STK17A, CLDND1, IRS2, ENTPD5, CFAP157, BNIP3L, AHNAK2, BASP1, SFRP1, RNPS1, CRELD2, SLC6A6, ERBIN, EDIL3, ERGIC1, PLK3, TUBB4A, PEG10, ADAMTS1, PLCB4, LARS1, ANXA6, BRI3, TPM4, THSD1, GPRC5B, SFR1, FLNB, OAZ2, RANGAP1, RECQL4, RFX5, SIPA1L2, KIF3A, PDIA6, TIMM13, CDCA3, ROBO1, ARHGEF39, ARPP19, THBS1, ZNF518A, CCNB1, MARS1, GEMIN6, MARVELD1, NDUFS2, NAV3, MRPL28, ELF1, SREBF1, CASC3, KIF2C, PNMA1, EREG, IGF2BP1, GALNT9, SPG11, CDV3, AHCYL1, HSPG2, GALNT10, COL13A1, ARSJ, RRAD, FRMD6, ADAM22, OGT, SHOC2, TIPARP, SUN2, GLS, AMDHD2, P4HA1, TRAPPC9, POLR3H, BEX3, KDM4B, GTSE1, HERC2, MLPH, CCNF, GNL2, U2AF2, F2RL2, DHCR24, NEDD4, SLC4A4, CNTNAP3B, MICOS13, CFAP251, SERINC1, PAF1, CDKN1A, MRPS34, ASS1, ITM2C, HMGA2, UBE2S, VMA21, GMPPB, CNPPD1, SHANK2, ARHGAP29, TKT, NUMBL, ADCK2, UXT, EFHD2, PSRC1, ARHGAP18, TOP1, ENTPD7, HKDC1, PDCD4, CEP68, NHLRC2, ARRDC3, FAR1, CD55, EPHB2, AURKA, PREX1, SLC35F5, CHD3, TM4SF1, PFDN6, FCHO1, PFKM, OXSR1, CAVIN1, SLC29A2, DDX60L, SEC22B, FKBP8, TGFBR3, TLE1, ABCA1, HSPB1, PEMT, NAA10, ULK2, SLC1A4, REPIN1, MTHFD2, OBSCN, NLGN2, STXBP3, STAT3, ATG101, ODC1, GSE1, ID1, PEPD, LPCAT4, GFPT2, DDX5, SCRN2, DCAF17, HDGFL3, EXPH5, EPB41L1, PLK1, AURKAIP1, SSR3, BCL2L12, QRSL1, SCARA3, ETV4, KLF13, PSMC5, CXCL2, IGSF8, EMC9, DHX37, SLC71A2, KCNAB2, SACS, CHML, CGAS, TNC, SH2D5, AP4E1, MYO1B, NEDD4L, BLMH, AKT2, TUBA1A, SLC45A4, UACA, FGFR4, FBXO30, EIF3G, TGFBR2, LSM10, SYNGR3, CSF1, LRFN1, STC2, TCP11L1, RASAL2, KIRREL3, DUSP5, HEXIM1, SACK1H, PRAME, MARCHF4, CPSF1, PXDN, TBC1D8, MTURN, AKT3, PPFIBP1, VIM, NOSIP, VEZT, ADPRHL1, RRM2B, UCP2, CBX5, SKIC2, NOL9, PRSS23, FAM81A, PFN1, ENO1, AIFM1, ALDH3A1, ATP5F1A, RAP2B, CDKN2C, NABP1, TMEM40, EEA1, MARCKS, STX4, KIF20A, MSANTD3, NBR1, KRT18, NUDCD1, GSTM4, PGRMC1, THOP1, APOL6, CDT1, PLEKHA2, ZNF789, ATL3, MAN2B1, UBTD1, IVNS1ABP, MORC4, EHMT2, KDM3A, AGFG2, REPS1
